Paper: PMC11685864 (part 1 of 3)
Source: Rummagene, which extracts columns of genes from supplementary tables. Genes are given as human symbols even where the study used another organism, and not in the table's order.

Column: 41467_2024_54180_MOESM1_ESM.pdf-11-0_01_TCR_in_CD8_T_cellCD8A
Genes (10): CD27 CXCR3 GNLY GZMB HAVCR2 IL32 ITGAE LAG3 SELL TNFRSF1B

Column: 41467_2024_54180_MOESM1_ESM.pdf-14-Unnamed_0
Genes (14): CD14 CD3E CD79A CD8A GNLY GZMB HBB IL7R LEF1 LILRB2 MS4A1 NKG7 PPBP TCF7

Column: 41467_2024_54180_MOESM4_ESM.xlsx-Fig_1e-Unnamed_6; 41467_2024_54180_MOESM4_ESM.xlsx-Supplementary_Fig_1m-Heatmap_of_gene_expression_Average_expression_all_cell_types
Genes (132): ABCA1 ACSL1 AFF3 AHSP AIF1 ALAS2 ALOX5AP APOC1 APOE AQP3 ARHGAP26 ATXN1 BANK1 C1QA C1QB C1QC CA1 CAVIN2 CBLB CCL3 CCL4 CCL5 CCR7 CD2 CD3D CD3E CD74 CD79A CD79B CD8A CD8B CHST11 CLU CNOT6L CST3 CST7 CTSB CTSW DOCK4 EEF1B2 FCER1G FCGR3A FCHSD2 FCN1 FCRL1 FGFBP2 FLT3LG FTL FYN GNLY GZMA GZMB GZMH GZMK H2AC6 HBA1 HBA2 HBB HBD HBM HLA-DQA1 HMGB2 IFI30 IFITM3 IL32 IL7R IRF7 IRF8 ITM2A JARID2 JCHAIN KLRB1 KLRD1 LAG3 LDHB LEF1 LILRB2 LST1 LTB LYPD2 LYZ MAL MKI67 MPIG6B MS4A1 MS4A7 MT2A MYL9 MZB1 NELL2 NIBAN1 NKG7 NRGN PDE3B PF4 PIK3IP1 PITPNC1 PLD4 PLXDC2 PPBP PPP1R14B PPP1R16B PRF1 PRKCH PSAP RALGPS2 RBM47 RNASE1 RPS3A S100A12 S100A6 S100A8 S100A9 SARAF SERPINA1 SERPINF1 SIPA1L1 SLC25A37 SLC25A39 SLC8A1 SPARC SPON2 STMN1 TCF4 TCF7 TCL1A TNFRSF4 TUBB1 TXN TYROBP VCAN WARS1

Column: 41467_2024_54180_MOESM4_ESM.xlsx-Fig_2b-Unnamed_6; 41467_2024_54180_MOESM4_ESM.xlsx-Supplementary_Fig_2a-Heatmap_of_gene_expression_Macrophage_Monocyte_Myeloid_Lineage
Genes (94): AP1S2 APOC1 APOE ARHGAP26 ATP2B1 C1QA C1QB C1QC CAVIN2 CCL4 CCL4L2 CD1C CD3D CD3E CD69 CD7 CD74 CDA CDKN1C CLEC10A CLU CPVL CRIP1 CXCL10 DNAJB1 DOCK4 ELL2 FCER1A FCGR3A FCN1 FMNL2 FOLR3 GAB2 GNG11 GNLY GP1BB GP9 GRK3 GZMA GZMB H2AC6 HLA-DPA1 HLA-DPB1 HLA-DQA1 HLA-DQB1 HLA-DRB5 IFITM1 IFITM2 IFITM3 IL32 JARID2 LGALS2 LST1 LYPD2 LYZ MPIG6B MS4A7 MT-ND6 MTSS1 MYL9 NKG7 NRGN PAG1 PF4 PID1 PLBD1 PLD4 PLTP PPBP PRELID1 PRKAR2B PSME2 PTPRCAP RAPGEF1 RBP7 RETN RHOC RNASE1 S100A12 S100A8 S100A9 SARAF SIPA1L1 SLC8A1 SPARC TBC1D8 TCF7L2 TUBB1 UTRN VCAN WARS1 ZBTB16 ZNF331 ZSWIM6

Column: 41467_2024_54180_MOESM4_ESM.xlsx-Fig_2b-Unnamed_8
Genes (9): CCL5 CD14 CD163 CD44 CD86 CXCL8 IL1B IL7R LTB

Column: 41467_2024_54180_MOESM4_ESM.xlsx-Fig_3b-Unnamed_6; 41467_2024_54180_MOESM4_ESM.xlsx-Supplementary_Fig_3a-Heatmap_of_gene_expression_CD8_T_cell
Genes (61): ACTN1 ATXN1 BACH2 CBLB CCL5 CCR7 CD74 CHST11 CMC1 CMIP CST7 DUSP1 DUSP2 EEF1B2 EFHD2 FGFBP2 FOS FTH1 FXYD5 GAPDH GNLY GZMA GZMB GZMH GZMK GZMM H4C3 HMGB2 HMGN2 IL7R JUNB KLRB1 KLRD1 LDHB LEF1 LGALS1 LTB MAL MKI67 NCR3 NELL2 NFKBIA NIBAN1 NKG7 NOSIP PDE3B PRF1 PTPRJ RABGAP1L RAPGEF1 RPS13 RPS3A RRM2 SELL SESN3 STMN1 TUBA1B TUBB TYMS ZBTB16 ZNF683

Column: 41467_2024_54180_MOESM4_ESM.xlsx-Fig_3b-Unnamed_8
Genes (6): CD27 CD8A ITGA2B ITGAE LAG3 SLC4A10

Column: 41467_2024_54180_MOESM4_ESM.xlsx-Fig_4d-Receptor_and_ligand_expression_analysis_DEG_analysis_heatmap_CD8_T_cell_Macrophage_Monocyte_Myeloid_Lineage
Genes (36): APOE C1QB CD81 CSF2 GNLY GZMB HAVCR2 HMGB1 IFI27 IFITM1 IFNG IFNGR1 IL12RB1 IL12RB2 IL18 IL18R1 IL1B IL1R1 IL1R2 IL21 IL22 IL23R IL32 IL4R IL6ST LTA LTB LTBR OSM TGFB1 TGFBR1 TNFRSF14 TNFRSF18 TNFRSF1B TNFSF18 TRAF2

Column: 41467_2024_54180_MOESM4_ESM.xlsx-Supplementary_Fig_2d-DEG_rank_plot_analysis_between_ICI-cADR_PBMC_vs_tolerant_HD_control_PBMC_Macrophage_Monocyte_Myeloid_Lineage
Genes (2253): AAK1 AATF ABCA1 ABHD5 ABI1 ABR ABRACL ACAA1 ACADVL ACAP2 ACER3 ACIN1 ACSL1 ACTB ACTG1 ACTN1 ACTN4 ACTR2 ACTR3 ADA2 ADAM10 ADAM17 ADAR ADD3 ADGRE2 ADGRE5 ADIPOR1 ADISSP ADK ADPGK ADRM1 AFF4 AFTPH AGFG1 AGO3 AGPAT3 AGTPBP1 AGTRAP AHNAK AHR AIF1 AIMP1 AKAP13 AKAP9 AKIRIN2 AKNA AKR1A1 ALDH2 ALDOA ALKBH7 ALOX5 AMD1 AMPD2 ANAPC11 ANAPC16 ANAPC5 ANKHD1 ANKRD11 ANKRD12 ANKRD13D ANKRD17 ANKRD44 ANO6 ANP32A ANP32B ANPEP ANTXR2 ANXA1 ANXA11 ANXA2 ANXA5 ANXA7 AOAH AP1B1 AP1S2 AP2M1 AP2S1 AP3B1 AP3S1 APBB1IP APH1A APLP2 APOBEC3A APOBR APOO APP APRT ARAP1 ARB2A ARF1 ARF3 ARF4 ARF5 ARF6 ARFGEF1 ARGLU1 ARHGAP15 ARHGAP24 ARHGAP26 ARHGAP30 ARHGAP4 ARHGAP45 ARHGAP9 ARHGDIA ARHGDIB ARHGEF1 ARID1A ARID1B ARID4B ARIH1 ARIH2 ARL15 ARL4A ARL6IP1 ARL6IP4 ARL6IP5 ARL8B ARLN ARPC1B ARPC2 ARPC3 ARPC4 ARPC5 ARRB1 ARRB2 ARRDC1 ASAH1 ASAP1 ASGR1 ASH1L ATAD2B ATF3 ATF4 ATG16L2 ATG3 ATG7 ATOX1 ATP11A ATP11B ATP13A3 ATP1A1 ATP1B3 ATP2B1 ATP5F1A ATP5F1B ATP5F1C ATP5F1D ATP5F1E ATP5IF1 ATP5MC1 ATP5MC2 ATP5MC3 ATP5ME ATP5MF ATP5MG ATP5MJ ATP5MK ATP5PB ATP5PD ATP5PF ATP5PO ATP6AP1 ATP6AP2 ATP6V0B ATP6V0C ATP6V0D1 ATP6V0E1 ATP6V1B2 ATP6V1F ATP6V1G1 ATRAID ATRX ATXN1 AUP1 AURKAIP1 AZIN1 B2M B4GALT1 BABAM2 BACC1 BACH1 BAG1 BANF1 BASP1 BAX BAZ1A BAZ2A BAZ2B BBLN BBX BCAP31 BCAS3 BCL2A1 BCL3 BCL6 BCLAF1 BEST1 BHLHE40 BID BIN2 BIRC6 BLOC1S1 BLOC1S6 BLVRA BLVRB BNIP2 BNIP3L BOD1L1 BORCS7 BPTF BRAF BRD2 BRD4 BRI3 BRK1 BSG BST1 BST2 BTAF1 BTBD9 BTF3 BTG1 BTG2 BUD31 BZW1 C11orf58 C12orf57 C18orf32 C19orf38 C19orf53 C1QBP C1orf162 C5AR1 C9orf72 C9orf78 CAB39 CACUL1 CALCOCO2 CALHM6 CALM1 CALM2 CALM3 CALR CAMK1D CAMKK2 CAMTA1 CANX CAP1 CAPG CAPN2 CAPNS1 CAPRIN1 CAPZA1 CAPZA2 CAPZB CARD16 CARD19 CARS2 CASP1 CASP4 CAST CBL CBX3 CCDC12 CCDC200 CCDC59 CCDC69 CCDC85B CCDC88A CCL3 CCL3L1 CCL5 CCND3 CCNH CCNI CCNL1 CCNY CCT4 CCT5 CCT6A CCT8 CD14 CD151 CD163 CD164 CD300E CD302 CD33 CD36 CD37 CD4 CD44 CD46 CD47 CD48 CD52 CD53 CD55 CD58 CD63 CD68 CD74 CD83 CD86 CD99 CDA CDC37 CDC40 CDC42 CDC42EP3 CDC42SE1 CDC42SE2 CDK11B CDK2AP2 CDK5RAP3 CDKN1A CDKN2D CEBPB CEBPD CELF1 CELF2 CEP170 CEP350 CERS6 CERT1 CFD CFL1 CFLAR CFP CHCHD10 CHCHD2 CHCHD5 CHD1 CHD2 CHD4 CHD9 CHMP1B CHMP2A CHMP3 CHMP4A CHMP4B CHP1 CHST11 CHST15 CHURC1 CIAO2A CIAO2B CIB1 CIMAP1B CIRBP CIRSR CITED2 CKLF CLASP2 CLEC12A CLEC2B CLEC4A CLEC4E CLEC7A CLIC1 CLINT1 CLIP1 CLK1 CLNS1A CLTA CLTB CLTC CLU CMIP CMTM3 CMTM6 CMTM7 CNBP CNIH1 CNIH4 CNN2 CNOT2 CNPY3 COG5 COMMD6 COMT COP1 COPA COPE COPS9 CORO1A CORO1B CORO1C CORO7 COTL1 COX14 COX16 COX17 COX19 COX4I1 COX5A COX5B COX6A1 COX6B1 COX6C COX7A2 COX7A2L COX7B COX7C COX8A COXFA4 CPNE8 CPPED1 CPQ CPVL CREB5 CREBBP CREG1 CRIP1 CROCC CRTAP CSDE1 CSF1R CSF2RA CSF3R CSGALNACT2 CSK CSNK1A1 CSNK1D CSNK2B CSRNP1 CST3 CSTA CSTB CTBP2 CTDSP1 CTNNA1 CTNNB1 CTSA CTSB CTSC CTSD CTSH CTSS CTSZ CUL1 CUL3 CUTA CUX1 CWC15 CWC25 CXCL16 CXCL8 CXCR4 CYB5R3 CYB5R4 CYBA CYBB CYC1 CYCS CYLD CYP1B1 CYRIA CYRIB CYTH1 CYTH4 CYTIP DAD1 DAPK1 DAZAP2 DBI DBNL DCP2 DCTN3 DCTN4 DDIT4 DDT DDX17 DDX18 DDX21 DDX24 DDX39B DDX3X DDX46 DDX5 DECR1 DEK DENND10 DENND1A DENND3 DENND4A DENND5A DGKD DGKZ DGUOK DHRS4 DHRS7 DIAPH1 DIAPH2 DISC1 DMXL2 DNAJA1 DNAJB1 DNAJB6 DNAJC1 DNAJC15 DNAJC3 DNAJC4 DNAJC7 DNAJC8 DNM2 DNTTIP2 DOCK10 DOCK11 DOCK2 DOCK4 DOCK5 DOCK8 DOK2 DOK3 DPEP2 DPP7 DPYD DRAP1 DSE DUSP1 DUSP2 DUSP6 DYM DYNC1H1 DYNLL1 DYNLRB1 DYNLT1 DYRK1A DYSF ECE1 ECH1 EDF1 EEF1A1 EEF1B2 EEF1D EEF1G EEF2 EFHD2 EFR3A EGR1 EHBP1L1 EHMT1 EID1 EIF1 EIF1AX EIF1B EIF2S2 EIF2S3 EIF3A EIF3D EIF3E EIF3F EIF3G EIF3H EIF3I EIF3K EIF3L EIF3M EIF4A1 EIF4A2 EIF4B EIF4E2 EIF4EBP1 EIF4EBP2 EIF4G2 EIF4G3 EIF4H EIF5 EIF5A EIF6 ELF1 ELF2 ELL ELL2 ELMO1 ELOB ELOC ELOVL5 EMD EMILIN2 EML4 EMP3 ENO1 ENSA ENTPD1 ENY2 EP300 EPB41L3 EPC1 EPN1 EPS15 EPSTI1 ERBIN ERC1 ERCC1 ERGIC1 ERGIC3 ERH ERICH1 ERP29 ERP44 ESYT2 ETF1 ETFB ETS2 ETV6 EVI2B EVI5 EWSR1 EXOC4 EXT1 EZR FAAP20 FAF1 FAM107B FAM120A FAM174C FAM204A FAM32A FAR1 FAU FBL FBXL5 FBXO11 FBXO34 FBXW7 FCAR FCER1G FCGR1A FCGR2A FCGRT FCHSD2 FCN1 FERMT3 FES FGD3 FGD4 FGL2 FGR FIS1 FKBP1A FKBP5 FKBP8 FLI1 FLII FLNA FLOT1 FLOT2 FMNL1 FNBP1 FNBP4 FNDC3A FNDC3B FNIP1 FOLR3 FOS FOSB FOSL2 FOXN3 FOXO1 FOXO3 FOXP1 FPR1 FRY FRYL FTH1 FTL FUNDC2 FUS FXYD5 FYB1 FYN FYRD1 G0S2 G6PD GAA GAB2 GABARAP GABARAPL1 GABARAPL2 GADD45B GADD45GIP1 GAPDH GAS7 GATAD2A GATAD2B GBP2 GCA GCH1 GDI2 GGNBP2 GHITM GIMAP4 GIT2 GK GLG1 GLIPR1 GLIPR2 GLRX GLT1D1 GLTP GLUD1 GLUL GMFG GNA13 GNA15 GNAI2 GNAI3 GNAQ GNAS GNB1 GNB2 GNG10 GNG2 GNG5 GNPTG GNS GOLGA4 GPATCH8 GPBP1 GPCPD1 GPI GPR132 GPSM3 GPX4 GRB2 GRINA GRK2 GRK3 GRN GSK3B GSTK1 GSTO1 GSTP1 GTF2A2 GTF2B GTF2I GTF3A GUK1 H1-10 H2AJ H2AZ1 H2AZ2 H3-3A H3-3B HACD4 HADHA HADHB HCK HCLS1 HCST HDAC4 HDAC9 HDLBP HEBP1 HEBP2 HECA HECTD1 HELZ HERC1 HERPUD1 HEXB HIF1A HIGD2A HINT1 HIPK2 HIPK3 HK1 HK3 HLA-A HLA-B HLA-C HLA-DMA HLA-DMB HLA-DPA1 HLA-DPB1 HLA-DQA1 HLA-DQB1 HLA-DRA HLA-DRB1 HLA-DRB5 HLA-E HLA-F HM13 HMGB1 HMGB2 HMGN1 HMGN2 HMGN3 HMOX1 HNMT HNRNPA0 HNRNPA1 HNRNPA2B1 HNRNPA3 HNRNPC HNRNPD HNRNPDL HNRNPF HNRNPH1 HNRNPH2 HNRNPH3 HNRNPK HNRNPL HNRNPM HNRNPR HNRNPU HNRNPUL1 HOOK2 HOOK3 HP1BP3 HPCAL1 HPS1 HRH2 HSBP1 HSD17B11 HSP90AA1 HSP90AB1 HSP90B1 HSPA5 HSPA8 HSPA9 HTT ICAM1 ICAM3 ID2 IDH3G IDS IER2 IER3 IER5 IFI16 IFI27L2 IFI30 IFI6 IFITM1 IFITM2 IFITM3 IFNAR2 IFNGR1 IFNGR2 IFRD1 IGBP1 IGF2R IGFLR1 IGSF6 IK IKZF1 IL10RA IL10RB IL17RA IL1B IL1R2 IL6R ILF3 ILK IMPDH1 INPP4A INPP5D INSIG1 IPMK IQGAP1 IQGAP2 IQSEC1 IRAK3 IRF1 IRF2BP2 IRF7 IRF8 IRF9 IRS2 ISCU ISG15 ITCH ITFG1 ITGA4 ITGA5 ITGAL ITGAM ITGAX ITGB1 ITGB2 ITM2B ITPK1 ITPR2 ITPRIP ITSN2 IVNS1ABP JAK1 JAK2 JAML JARID2 JAZF1 JMJD1C JPT1 JTB JUN JUNB JUND KANSL1 KAT6A KCNAB2 KCNQ1 KCTD12 KCTD20 KDELR1 KDM2A KDM4C KDM5A KDM6A KDM6B KDM7A KHDRBS1 KIF13A KIF1B KIF5B KLF10 KLF13 KLF2 KLF3 KLF4 KLF6 KLF9 KMT2C KMT2E KPNA4 KPNB1 KRAS KRT10 KRTCAP2 KTN1 KYNU LACTB LAMTOR1 LAMTOR2 LAMTOR4 LAMTOR5 LAP3 LAPTM4A LAPTM5 LASP1 LAT2 LCOR LCP1 LCP2 LDHA LDHB LDLR LDLRAD4 LENG8 LEPROTL1 LGALS1 LGALS2 LGALS3 LGALS9 LILRA2 LILRA5 LILRB1 LILRB2 LILRB3 LIMD2 LIMK2 LIMS1 LITAF LMAN2 LMBRD1 LPCAT1 LPP LPXN LRMDA LRP1 LRPAP1 LRRC25 LRRFIP1 LRRFIP2 LRRK2 LSM10 LSM14A LSM3 LSM4 LSM6 LSM7 LSM8 LSP1 LST1 LTA4H LTAP1 LTBR LUC7L2 LUC7L3 LY6E LY86 LY96 LYN LYST LYZ M6PR MACF1 MACROH2A1 MAF1 MAFB MAGOH MALT1 MAML2 MAML3 MAN2A1 MAN2B1 MANBA MAP1LC3B MAP2K1 MAP2K3 MAP3K1 MAP3K11 MAP3K2 MAP3K3 MAP3K5 MAP3K8 MAP4K4 MAP7D1 MAPK1 MAPK14 MAPK1IP1L MAPKAPK2 MAPKAPK3 MARCHF1 MARCHF2 MARCHF6 MARCKS MARCKSL1 MARK3 MAX MBD2 MBNL1 MBOAT7 MBP MCL1 MCTP1 MCUB MDH2 MECP2 MED13L MED15 MEF2A MEF2C MEF2D MEGF9 METTL26 METTL9 MFSD1 MGAT1 MGST1 MGST3 MICAL2 MICOS10 MICOS13 MICU1 MID1IP1 MIDN MIEN1 MIER1 MIF MIS18BP1 MKLN1 MKRN1 MLF2 MMP24OS MNDA MOB1A MOB3A MON2 MORF4L1 MPC1 MPEG1 MPHOSPH8 MPP1 MPP7 MRFAP1 MRPL20 MRPL33 MRPL41 MRPL51 MRPL52 MRPL54 MRPL57 MRPS21 MRPS24 MRPS34 MRTFA MS4A6A MS4A7 MSN MSRB1 MT-ATP6 MT-ATP8 MT-CO1 MT-CO2 MT-CO3 MT-CYB MT-ND1 MT-ND2 MT-ND3 MT-ND4 MT-ND4L MT-ND5 MT-ND6 MT2A MTCH1 MTDH MTMR14 MTMR3 MTPN MTSS1 MVP MX2 MXD1 MYADM MYCBP2 MYD88 MYDGF MYH9 MYL12A MYL12B MYL6 MYLIP MYO1F MYO1G MYO5A MYO9B MZT2B N4BP2L2 NAA38 NAAA NACA NADK NAGK NAIP NAMPT NAP1L1 NAPA NBPF14 NBPF26 NCF1 NCF2 NCF4 NCKAP1L NCOA1 NCOA2 NCOA3 NCOA4 NCOR1 NCOR2 NDEL1 NDFIP1 NDUFA1 NDUFA10 NDUFA11 NDUFA12 NDUFA13 NDUFA2 NDUFA3 NDUFA6 NDUFA7 NDUFAB1 NDUFAF3 NDUFB1 NDUFB10 NDUFB11 NDUFB2 NDUFB3 NDUFB4 NDUFB5 NDUFB7 NDUFB8 NDUFB9 NDUFC1 NDUFC2 NDUFS5 NDUFS6 NDUFS7 NDUFS8 NDUFV2 NEDD8 NEDD9 NEMF NFAM1 NFAT5 NFE2L2 NFKB1 NFKB2 NFKBIA NFKBIZ NHERF1 NHP2 NICOL1 NIN NINJ1 NIPBL NKTR NLRP1 NLRP3 NME2 NME3 NOL7 NONO NOP10 NOP53 NOTCH2 NPC2 NPEPPS NPM1 NQO2 NR1H2 NR3C1 NR4A1 NR4A2 NRDC NRGN NRIP1 NSA2 NSD1 NSD3 NSF NSMCE2 NT5C2 NUCB1 NUCKS1 NUCLEOLIN NUFIP2 NUMB NUP214 NUP58 NUP98 NXF1 OAZ1 OCIAD1 OGA OGDH OGFR OGFRL1 OGT OLA1 OS9 OSBPL8 OSCAR OSER1 OST4 OSTC OSTF1 OTUB1 OXA1L OXSR1 P2RX1 P2RY8 P4HB PA2G4 PABPC1 PABPC4 PABPN1 PACS1 PACSIN2 PAFAH1B1 PAG1 PAIP2 PAK1 PAK2 PAN3 PAPOLA PARK7 PARP14 PARP4 PARP8 PARVB PARVG PAXX PCBP1 PCBP2 PCF11 PCGF5 PCM1 PCMT1 PCNX1 PDCD4 PDCD6 PDCD6IP PDE4A PDE4B PDIA3 PDLIM5 PDXK PECAM1 PELI1 PELI2 PER1 PET100 PFDN2 PFDN5 PFKFB3 PFN1 PGAM1 PGD PGK1 PGLS PHACTR1 PHACTR2 PHB2 PHC2 PHF20 PHF20L1 PHF21A PHF3 PHIP PHPT1 PI4KA PIAS1 PICALM PID1 PIK3AP1 PIK3CD PIK3R1 PIK3R5 PILRA PIM3 PITPNA PITPNC1 PJA2 PKM PKN1 PKN2 PLAAT4 PLAC8 PLAUR PLBD1 PLCB1 PLCB2 PLCL2 PLD3 PLEC PLEK PLEKHA2 PLEKHB2 PLEKHO1 PLIN3 PLK3 PLP2 PLSCR1 PLXDC2 PLXNB2 PLXNC1 PNISR PNKD PNN PNP PNPLA2 PNPLA8 PNRC1 PNRC2 POLD4 POLE4 POLR1D POLR2A POLR2E POLR2G POLR2J POLR2L POMP POU2F2 PPBP PPCS PPDPF PPIA PPIB PPIF PPIG PPM1G PPP1CA PPP1CB PPP1CC PPP1R12A PPP1R15A PPP1R18 PPP1R2 PPP2CA PPP2R1A PPP2R2A PPP2R5C PPP3CA PPP3R1 PPP4C PPP4R3A PPP6C PPP6R3 PPT1 PQBP1 PRAM1 PRCP PRDM2 PRDX1 PRDX3 PRDX5 PRDX6 PRELID1 PREX1 PRKAG2 PRKAR1A PRKCB PRKCD PRKCE PRKCSH PRMT2IP PRNP PRPF38B PRPF40A PRR13 PRRC2B PRRC2C PSAP PSEN1 PSENEN PSMA1 PSMA2 PSMA4 PSMA5 PSMA6 PSMA7 PSMB1 PSMB10 PSMB2 PSMB3 PSMB4 PSMB6 PSMB7 PSMB8 PSMB9 PSMC5 PSMD4 PSMD7 PSMD8 PSME1 PSME2 PSMF1 PSMG2 PSTPIP1 PSTPIP2 PTAFR PTBP1 PTBP3 PTEN PTGES3 PTK2B PTMA PTP4A2 PTPN1 PTPN12 PTPN18 PTPN2 PTPN6 PTPRC PTPRE PTPRJ PTRHD1 PTTG1IP PUM1 PUM2 PXN PYCARD PYGL PYURF QKI QSOX1 RAB10 RAB11A RAB11B RAB11FIP1 RAB1A RAB1B RAB24 RAB27A RAB2A RAB31 RAB32 RAB3GAP1 RAB5A RAB5C RAB5IF RAB7A RAB8A RAB8B RABAC1 RABGAP1L RABGEF1 RAC1 RAC2 RACK1 RAD21 RAD23A RAD23B RAF1 RALY RAN RANBP2 RAP1A RAP1B RAP1GAP2 RAP2B RAPGEF1 RAPGEF2 RARA RASA2 RASA3 RASGEF1B RASGRP2 RASSF2 RASSF3 RASSF4 RASSF5 RB1 RB1CC1 RBBP4 RBBP6 RBCK1 RBFOX2 RBIS RBM17 RBM23 RBM25 RBM3 RBM33 RBM39 RBM4 RBM47 RBM6 RBM8A RBMS1 RBMX RBP7 RBPJ RBX1 RC3H1 RCOR1 RCSD1 REEP5 REL RELB RELL1 RELT RER1 RERE RETN REX1BD RFX2 RGCC RGS10 RGS19 RGS2 RHEB RHOA RHOB RHOG RHOQ RIC1 RICTOR RILPL2 RIN3 RIOK3 RIPK2 RIPOR2 RLF RLIM RNASE6 RNASEH2C RNASEK RNASET2 RNF114 RNF13 RNF130 RNF138 RNF144B RNF145 RNF149 RNF166 RNF181 RNF19B RNF213 RNF24 RNF7 RNH1 RNMT RNPEP RNPS1 ROCK1 ROMO1 RPL10 RPL10A RPL11 RPL12 RPL13 RPL13A RPL14 RPL15 RPL17 RPL18 RPL18A RPL19 RPL21 RPL22 RPL22L1 RPL23 RPL23A RPL24 RPL26 RPL27 RPL27A RPL28 RPL29 RPL3 RPL30 RPL31 RPL32 RPL34 RPL35 RPL35A RPL36 RPL36A RPL36AL RPL37 RPL37A RPL38 RPL39 RPL4 RPL41 RPL5 RPL6 RPL7 RPL7A RPL8 RPL9 RPLP0 RPLP1 RPLP2 RPN1 RPN2 RPS10 RPS11 RPS12 RPS13 RPS14 RPS15 RPS15A RPS16 RPS17 RPS18 RPS19 RPS19BP1 RPS2 RPS20 RPS21 RPS23 RPS24 RPS25 RPS26 RPS27 RPS27A RPS27L RPS28 RPS29 RPS3 RPS3A RPS4X RPS4Y1 RPS5 RPS6 RPS6KA1 RPS6KA3 RPS7 RPS8 RPS9 RPSA RRBP1 RREB1 RRP12 RSF1 RSL1D1 RSL24D1 RSRC2 RSRP1 RSU1 RTF1 RTF2 RTN3 RTN4 RTRAF RUNX1 RWDD1 RXRA RYBP S100A10 S100A11 S100A12 S100A4 S100A6 S100A8 S100A9 SAMHD1 SAMSN1 SAP18 SAP30BP SARAF SARNP SASH3 SAT1 SAT2 SBF2 SCAF11 SCAMP2 SCAND1 SCFD1 SCLT1 SCNM1 SCO2 SCP2 SCPEP1 SDCBP SDF4 SDHB SEC11A SEC13 SEC14L1 SEC31A SEC61B SEC61G SEC62 SECTM1 SELENOF SELENOH SELENOK SELENOS SELENOT SELENOW SELL SELPLG SEM1 SEMA4D SENP6 SEPTIN2 SEPTIN6 SEPTIN7 SEPTIN9 SERBP1 SERF2 SERINC1 SERP1 SERPINA1 SERPINB1 SERPINB6 SERPINB9 SERTAD1 SERTAD2 SESTD1 SET SETD2 SETX SF1 SF3A2 SF3B1 SF3B2 SF3B5 SF3B6 SFPQ SFT2D1 SGK1 SGK3 SGMS1 SH2B3 SH3BGRL SH3BGRL3 SH3BP1 SH3BP2 SH3BP5 SH3GLB1 SH3KBP1 SHISA5 SHKBP1 SHOC2 SIGIRR SIK3 SIPA1L1 SIRPA SIVA1 SKAP2 SKI SKIL SKP1 SLA SLC11A1 SLC12A6 SLC15A3 SLC16A3 SLC25A13 SLC25A3 SLC25A37 SLC25A5 SLC25A6 SLC2A3 SLC31A2 SLC38A2 SLC39A11 SLC3A2 SLC43A2 SLC49A4 SLC6A6 SLC7A7 SLC8A1 SLC9A9 SLCO3A1 SLIRP SLMAP SLTM SMAD3 SMAP1 SMAP2 SMCHD1 SMCO4 SMDT1 SMG1 SMIM26 SMIM3 SMS SNAP23 SND1 SNF8 SNN SNRNP70 SNRPB SNRPB2 SNRPC SNRPD2 SNRPD3 SNRPF SNRPG SNU13 SNX10 SNX17 SNX2 SNX29 SNX3 SNX6 SNX9 SOCS3 SOD1 SOD2 SON SORL1 SOS2 SP100 SP110 SP3 SPAG9 SPATA13 SPCS1 SPCS2 SPCS3 SPEN SPG21 SPI1 SPIDR SPPL2A SPPL3 SPTLC2 SQOR SQSTM1 SRA1 SREBF2 SREK1 SRGAP2 SRGN SRP14 SRP72 SRP9 SRPK2 SRRM1 SRRM2 SRSF10 SRSF11 SRSF2 SRSF3 SRSF4 SRSF5 SRSF7 SRSF9 SSB SSBP1 SSBP2 SSH2 SSNA1 SSR1 SSR2 SSR3 SSR4 SSU72 ST13 ST3GAL1 ST8SIA4 STAG1 STAG2 STAT1 STAT2 STAT3 STAT6 STAU1 STIM1 STK10 STK17B STK24 STK38 STK4 STK40 STMP1 STRAP STT3B STUB1 STX10 STX11 STX12 STX5 STX7 STX8 STXBP2 SUB1 SULF2 SULT1A1 SUMF1 SUMO1 SUMO2 SUMO3 SUN2 SUPT4H1 SUPT5H SUPT6H SUSD6 SVIL SYAP1 SYF2 SYK SYNCRIP SYNGR2 SZRD1 TACC1 TAF10 TAF15 TAF1D TAGAP TAGLN2 TALDO1 TANK TAOK3 TAPBP TAX1BP1 TBC1D1 TBC1D22A TBC1D5 TBCA TBCB TBL1X TBXAS1 TCEA1 TCF12 TCF25 TCF7L2 TCIRG1 TENT2 TENT5A TERF2IP TES TESC TET2 TET3 TEX14 TGFB1 TGFBI TGFBR2 TGOLN2 THBS1 THEMIS2 THRAP3 TIMM13 TIMM17B TIMM8B TIMP1 TIMP2 TIPARP TKT TLE4 TLE5 TLN1 TLR2 TM9SF2 TM9SF3 TM9SF4 TMA7 TMBIM4 TMBIM6 TMED10 TMED5 TMED9 TMEM123 TMEM131 TMEM147 TMEM14B TMEM154 TMEM160 TMEM165 TMEM167A TMEM170B TMEM176A TMEM176B TMEM179B TMEM205 TMEM219 TMEM230 TMEM256 TMEM258 TMEM50A TMEM59 TMEM87A TMOD3 TMPO TMSB10 TMSB4X TMTC2 TMX4 TNFAIP2 TNFAIP3 TNFRSF10B TNFRSF14 TNFRSF1A TNFRSF1B TNFSF10 TNFSF13 TNFSF13B TNIP1 TNRC6B TNS3 TOM1 TOMM20 TOMM22 TOMM5 TOMM6 TOMM7 TOP1 TPD52L2 TPI1 TPM3 TPM4 TPP1 TPR TPT1 TRA2A TRA2B TRABD TRAF3 TRAF3IP3 TRAK1 TRAM1 TRAPPC1 TRAPPC5 TRAPPC9 TREM1 TRIB1 TRIM22 TRIM44 TRIM8 TRIO TRIP12 TRIR TRMT1 TRMT112 TRPC4AP TRPS1 TSC22D2 TSC22D3 TSC22D4 TSPAN14 TSPO TTC17 TTC7A TUBA1A TUBA1B TUBA1C TUBA4A TUBB TUBB4B TUBGCP2 TUFM TUT7 TWF2 TXN TXN2 TXNDC11 TXNDC17 TXNIP TXNL4A TYMP TYROBP U2SURP UBA52 UBAC2 UBALD2 UBAP1 UBB UBC UBE2B UBE2D1 UBE2D2 UBE2D3 UBE2E1 UBE2E2 UBE2E3 UBE2F UBE2I UBE2J1 UBE2K UBE2L3 UBE2L6 UBE2R2 UBE2V1 UBE3A UBL5 UBR2 UBR4 UBR5 UBXN1 UBXN11 UBXN4 UCP2 UFC1 UNC119 UNC93B1 UPP1 UQCR10 UQCR11 UQCRB UQCRC1 UQCRC2 UQCRFS1 UQCRH UQCRQ USP15 USP25 USP3 USP32 USP34 USP4 USP47 USP8 USP9X UTRN UVRAG UXT VAMP2 VAMP5 VAMP8 VAPA VASP VCAN VCL VCP VDAC1 VDAC2 VIM VMA21 VMP1 VOPP1 VPS13B VPS13C VPS28 VPS29 VPS35 VPS37B VPS4B VSIR VTI1A VTI1B WAC WAPL WARS1 WAS WASF2 WASHC2C WASHC4 WBP2 WDFY2 WDFY3 WDR1 WDR26 WDR74 WDR83OS WIPF1 WNK1 WSB1 WTAP WWP2 XBP1 XRCC5 XRCC6 XRN1 XRN2 YBX1 YBX3 YME1L1 YPEL3 YPEL5 YTHDC1 YTHDF3 YWHAB YWHAE YWHAH YWHAQ YWHAZ YY1 ZBED11 ZBTB16 ZBTB20 ZBTB7A ZC3H15 ZC3HAV1 ZDHHC20 ZDHHC7 ZEB2 ZFAND3 ZFAND5 ZFAND6 ZFC3H1 ZFHX3 ZFP36 ZFP36L1 ZFP36L2 ZFR ZMAT2 ZMIZ1 ZMYM2 ZNF106 ZNF207 ZNF267 ZNF292 ZNF331 ZNF385A ZNF644 ZNF706 ZNFX1 ZNHIT1 ZSWIM6 ZYX

Column: 41467_2024_54180_MOESM4_ESM.xlsx-Supplementary_Fig_2e-DEG_rank_plot_analysis_between_ICI-SJS_TEN_PBMC_vs_ICI-tolerant_PBMC_Macrophage_Monocyte_Myeloid_Lineage
Genes (1737): AAK1 ABCA1 ABHD2 ABR ABRACL ACAP2 ACSL1 ACTB ACTG1 ACTN4 ACTR2 ACTR3 ADA2 ADAM10 ADAM17 ADAMTS2 ADAR ADD3 ADGRE2 ADGRE5 ADIPOR1 ADISSP ADK ADPGK ADRM1 AFF4 AGFG1 AGTPBP1 AGTRAP AHNAK AHR AIF1 AIMP1 AKAP13 AKAP9 AKIRIN2 AKNA AKR1A1 ALDH2 ALDOA ALKBH7 ALOX5 ANAPC11 ANAPC16 ANKHD1 ANKRD11 ANKRD12 ANKRD17 ANKRD44 ANP32A ANP32B ANPEP ANXA1 ANXA11 ANXA2 ANXA5 AOAH AP1S2 AP2M1 AP2S1 AP3B1 APBB1IP APH1A APLP2 APOBEC3A APOO APRT ARAP1 AREG ARF1 ARF4 ARF5 ARF6 ARGLU1 ARHGAP15 ARHGAP26 ARHGAP30 ARHGAP4 ARHGAP45 ARHGDIA ARHGDIB ARHGEF1 ARID1A ARID1B ARID4B ARIH1 ARL15 ARL4A ARL6IP1 ARL6IP4 ARL6IP5 ARL8B ARLN ARPC1B ARPC2 ARPC3 ARPC4 ARPC5 ARRB1 ARRB2 ASAH1 ASAP1 ASGR1 ASH1L ATAD2B ATF3 ATF4 ATG16L2 ATG3 ATG7 ATOX1 ATP11A ATP11B ATP1A1 ATP1B3 ATP2B1 ATP5F1A ATP5F1B ATP5F1C ATP5F1D ATP5F1E ATP5IF1 ATP5MC2 ATP5MC3 ATP5ME ATP5MF ATP5MG ATP5MJ ATP5MK ATP5PB ATP5PD ATP5PF ATP5PO ATP6AP1 ATP6AP2 ATP6V0B ATP6V0C ATP6V0D1 ATP6V0E1 ATP6V1F ATP6V1G1 ATXN1 AUP1 AURKAIP1 B2M B4GALT1 BACC1 BACH1 BAG1 BANF1 BAX BAZ1A BAZ2B BBLN BCAP31 BCL2A1 BCL3 BCL6 BCLAF1 BHLHE40 BID BIN2 BIRC6 BLOC1S1 BLVRA BLVRB BNIP2 BNIP3L BRAF BRD2 BRD4 BRI3 BRK1 BSG BST2 BTF3 BTG1 BTG2 BZW1 C11orf58 C12orf57 C19orf38 C19orf53 C1orf162 C5AR1 C9orf72 C9orf78 CALCOCO2 CALHM6 CALM1 CALM2 CALM3 CALR CAMK1D CANX CAP1 CAPG CAPN2 CAPNS1 CAPZA1 CAPZA2 CAPZB CARD16 CARD19 CASP1 CASP4 CAST CBX3 CCDC12 CCDC200 CCDC69 CCDC85B CCDC88A CCL3 CCL3L1 CCL4 CCL5 CCND3 CCNI CCNL1 CCNY CD14 CD151 CD163 CD164 CD300E CD302 CD36 CD37 CD4 CD44 CD46 CD48 CD52 CD53 CD55 CD58 CD63 CD68 CD74 CD83 CD86 CD99 CDA CDC37 CDC40 CDC42 CDC42EP3 CDC42SE1 CDC42SE2 CDKN1A CDKN2D CEBPB CEBPD CELF1 CELF2 CEP170 CEP350 CERT1 CFD CFL1 CFLAR CFP CHCHD10 CHCHD2 CHD1 CHD2 CHMP2A CHMP4B CHP1 CHST11 CHST15 CHURC1 CIAO2A CIAO2B CIB1 CIMAP1B CIRBP CIRSR CITED2 CKLF CLASP2 CLEC12A CLEC2B CLEC4A CLEC4E CLEC7A CLIC1 CLIC4 CLIP1 CLK1 CLTA CLTB CLU CMIP CMTM6 CMTM7 CNBP CNIH4 CNN2 CNPY3 COMMD6 COMT COP1 COPA COPE COPS9 CORO1A CORO7 COTL1 COX14 COX4I1 COX5A COX5B COX6A1 COX6B1 COX6C COX7A2 COX7A2L COX7B COX7C COX8A COXFA4 CPPED1 CPVL CREBBP CREG1 CRIP1 CROCC CRTAP CSDE1 CSF2RA CSF3R CSGALNACT2 CSK CSNK1A1 CSNK1D CSNK2B CST3 CSTA CSTB CTNNB1 CTSA CTSB CTSC CTSD CTSH CTSS CTSZ CUL1 CUL3 CUTA CUX1 CXCL8 CYBA CYBB CYC1 CYP1B1 CYRIA CYRIB CYTH1 CYTH4 CYTIP DAD1 DAZAP2 DBI DBNL DCP2 DCTN3 DDIT4 DDT DDX17 DDX21 DDX24 DDX39B DDX3X DDX46 DDX5 DEK DENND1A DENND3 DENND4A DENND5A DGKZ DHRS7 DIAPH1 DIAPH2 DMXL2 DNAJA1 DNAJB1 DNAJB6 DNAJC1 DNAJC15 DNAJC3 DNAJC5 DNAJC8 DNM2 DOCK2 DOCK5 DOCK8 DOK2 DPP7 DPYD DRAP1 DUSP1 DUSP2 DUSP6 DYNC1H1 DYNLL1 DYNLT1 DYRK1A DYSF ECE1 ECH1 EDF1 EEF1A1 EEF1B2 EEF1D EEF1G EEF2 EFHD2 EGR1 EHBP1L1 EID1 EIF1 EIF1B EIF2S2 EIF2S3 EIF3A EIF3D EIF3E EIF3F EIF3G EIF3H EIF3I EIF3K EIF3L EIF3M EIF4A1 EIF4A2 EIF4B EIF4E2 EIF4EBP1 EIF4EBP2 EIF4G2 EIF4G3 EIF4H EIF5 EIF5A EIF6 ELF1 ELF2 ELMO1 ELOB ELOC ELOVL5 EMILIN2 EML4 EMP3 ENO1 ENSA ENY2 EP300 EPB41L3 EPC1 EPN1 EPS15 EPSTI1 ERBIN ERC1 ERCC1 ERGIC1 ERGIC3 ERH ERICH1 ERP29 ERP44 ETF1 ETFB ETS2 ETV6 EVI2B EVI5 EWSR1 EXOC4 EZR FAAP20 FAM107B FAM174C FAR1 FAU FBXL5 FBXO11 FBXW7 FCER1G FCGR1A FCGR2A FCGRT FCN1 FERMT3 FGL2 FGR FIS1 FKBP1A FKBP5 FKBP8 FLI1 FLNA FLOT1 FMNL1 FNBP1 FNBP4 FNDC3B FNIP1 FOLR3 FOS FOSB FOXN3 FOXO1 FOXO3 FOXP1 FPR1 FTH1 FTL FUS FXYD5 FYB1 FYN G0S2 G6PD GAB2 GABARAP GABARAPL2 GADD45B GADD45GIP1 GAPDH GAS7 GATAD2A GATAD2B GBP2 GCA GCH1 GDI2 GGNBP2 GHITM GIT2 GK GLG1 GLIPR1 GLIPR2 GLRX GLT1D1 GLTP GLUL GMFG GNAI2 GNAI3 GNAQ GNAS GNB1 GNB2 GNG2 GNG5 GOLGA4 GPATCH8 GPBP1 GPCPD1 GPI GPSM3 GPX4 GRB2 GRINA GRK2 GRK3 GRN GSK3B GSTK1 GSTO1 GSTP1 GTF2B GTF3A GUK1 H1-10 H2AJ H2AZ1 H2AZ2 H3-3A H3-3B HACD4 HADHA HADHB HCK HCLS1 HCST HEBP2 HELZ HERC1 HERPUD1 HEXB HIF1A HIGD2A HINT1 HIPK2 HIPK3 HK1 HLA-A HLA-B HLA-C HLA-DMA HLA-DMB HLA-DPA1 HLA-DPB1 HLA-DQA1 HLA-DQB1 HLA-DRA HLA-DRB1 HLA-E HLA-F HM13 HMGB1 HMGB2 HMGN2 HMGN3 HMOX1 HNRNPA0 HNRNPA1 HNRNPA2B1 HNRNPA3 HNRNPC HNRNPD HNRNPDL HNRNPF HNRNPH1 HNRNPH3 HNRNPK HNRNPL HNRNPM HNRNPU HNRNPUL1 HOOK2 HOOK3 HP1BP3 HPCAL1 HRH2 HSBP1 HSD17B11 HSP90AA1 HSP90AB1 HSP90B1 HSPA5 HSPA8 HTT ICAM1 ICAM3 ID2 IDH3G IDS IER2 IER3 IER5 IFI27L2 IFI30 IFI6 IFITM1 IFITM2 IFITM3 IFNAR2 IFNGR1 IFNGR2 IFRD1 IGBP1 IGF2R IGFLR1 IGSF6 IKZF1 IL10RA IL17RA IL1B IL1R2 ILF3 ILK IMPDH1 INPP5D IPMK IQGAP1 IQGAP2 IQSEC1 IRAK3 IRF1 IRF2BP2 IRF8 ISG15 ITCH ITGA4 ITGAM ITGAX ITGB1 ITGB2 ITM2B ITPR2 ITSN2 IVNS1ABP JAK1 JAK2 JAML JARID2 JMJD1C JPT1 JTB JUN JUNB JUND KANSL1 KCNAB2 KDELR1 KDM2A KDM3B KDM4C KDM5A KDM6A KDM6B KDM7A KHDRBS1 KLF10 KLF2 KLF3 KLF4 KLF6 KLF9 KMT2C KMT2E KPNB1 KRT10 KRTCAP2 KTN1 KYNU LACTB LAMP1 LAMTOR1 LAMTOR2 LAMTOR4 LAMTOR5 LAP3 LAPTM4A LAPTM5 LCOR LCP1 LCP2 LDHA LDHB LENG8 LGALS1 LGALS2 LGALS3 LGALS9 LILRA2 LILRA5 LILRB2 LILRB3 LIMD2 LIMK2 LIMS1 LITAF LPP LRMDA LRP1 LRPAP1 LRRC25 LRRFIP1 LRRFIP2 LRRK2 LSM14A LSM7 LSP1 LST1 LTA4H LTAP1 LUC7L2 LY6E LY86 LYN LYST LYZ MACF1 MACROH2A1 MAFB MAML3 MAN2B1 MANBA MAP1LC3B MAP2K1 MAP2K3 MAP3K1 MAP3K2 MAP3K3 MAP3K5 MAP3K8 MAP4K4 MAPK1 MAPK14 MAPK1IP1L MAPKAPK2 MARCHF1 MARCHF2 MARCKS MARK3 MAX MBD2 MBNL1 MBP MCL1 MCTP1 MCUB MDH2 MED13L MEF2A MEF2C MEGF9 METTL9 MFSD1 MGAT1 MGST3 MICOS10 MICOS13 MIDN MIEN1 MIER1 MIF MIS18BP1 MKLN1 MKNK2 MKRN1 MLF2 MMP24OS MNDA MOB1A MOB3A MORF4L1 MPEG1 MPP1 MRPL41 MRPL52 MRPL54 MRPS21 MRPS24 MRTFA MS4A6A MSN MT-ATP6 MT-ATP8 MT-CO1 MT-CO2 MT-CO3 MT-CYB MT-ND1 MT-ND2 MT-ND3 MT-ND4 MT-ND4L MT-ND5 MT-ND6 MT2A MTCH1 MTDH MTMR14 MTMR3 MTPN MTSS1 MX2 MXD1 MYADM MYCBP2 MYDGF MYH9 MYL12A MYL12B MYL6 MYLIP MYO1F MYO1G MYO9B MZT2B N4BP2L2 NAA38 NAAA NACA NACC2 NADK NAIP NAMPT NAP1L1 NAPA NBPF14 NBPF26 NCF1 NCF2 NCKAP1L NCOA1 NCOA2 NCOA3 NCOA4 NCOR1 NCOR2 NDFIP1 NDUFA1 NDUFA11 NDUFA12 NDUFA13 NDUFA2 NDUFA3 NDUFA6 NDUFA7 NDUFAB1 NDUFAF3 NDUFB1 NDUFB10 NDUFB11 NDUFB2 NDUFB4 NDUFB5 NDUFB7 NDUFB8 NDUFB9 NDUFC2 NDUFS5 NDUFS6 NDUFS7 NDUFS8 NDUFV2 NEDD8 NEDD9 NEMF NFAT5 NFE2L2 NFKB1 NFKBIA NFKBID NFKBIZ NHERF1 NICOL1 NIN NINJ1 NIPBL NKTR NLRP1 NLRP3 NME2 NONO NOP10 NOP53 NOTCH2 NPC2 NPM1 NR3C1 NR4A1 NR4A2 NRGN NRIP1 NSA2 NT5C2 NUCB1 NUCKS1 NUCLEOLIN NUFIP2 NUMB NUP214 NUP98 NXF1 OAZ1 OGDH OGFR OS9 OSBPL8 OSER1 OST4 OSTF1 OTUB1 OXA1L P2RX1 P4HB PA2G4 PABPC1 PABPC4 PACS1 PACSIN2 PAFAH1B1 PAG1 PAIP2 PAK1 PAK2 PAN3 PAPOLA PARK7 PARVB PARVG PAXX PCBP1 PCBP2 PCNX1 PDCD4 PDE4B PDIA3 PDXK PECAM1 PELI1 PELI2 PER1 PET100 PFDN5 PFKFB3 PFN1 PGAM1 PGD PGK1 PGLS PHACTR1 PHB2 PHC2 PHF20 PHF21A PHIP PIAS1 PICALM PIK3AP1 PIK3CD PIK3R1 PIK3R5 PILRA PIM3 PITPNA PKM PKN1 PKN2 PLAAT4 PLAC8 PLAUR PLBD1 PLCB1 PLD3 PLEC PLEK PLEKHB2 PLEKHG2 PLEKHO1 PLK3 PLP2 PLSCR1 PLXDC2 PLXNB2 PNISR PNN PNPLA2 PNRC1 POLD4 POLE4 POLR1D POLR2A POLR2E POLR2J POLR2L POMP POU2F2 PPBP PPDPF PPIA PPIB PPIF PPIG PPP1CA PPP1CB PPP1R12A PPP1R15A PPP1R18 PPP1R2 PPP2CA PPP3CA PPP3R1 PPP4C PPP6R3 PPT1 PRAM1 PRDM2 PRDX1 PRDX5 PRDX6 PRELID1 PREX1 PRKAG2 PRKAR1A PRKCB PRKCE PRPF40A PRR13 PRRC2B PRRC2C PSAP PSEN1 PSMA1 PSMA2 PSMA4 PSMA6 PSMA7 PSMB1 PSMB10 PSMB2 PSMB3 PSMB6 PSMB8 PSMB9 PSMD4 PSMD7 PSMD8 PSME1 PSME2 PSTPIP2 PTBP3 PTEN PTGES3 PTK2B PTMA PTP4A2 PTPN1 PTPN12 PTPN18 PTPN2 PTPN6 PTPRA PTPRC PTPRE PTPRJ PTRHD1 PTTG1IP PUM2 PXN PYCARD QKI RAB10 RAB11A RAB11B RAB11FIP1 RAB1A RAB1B RAB20 RAB24 RAB2A RAB31 RAB32 RAB5C RAB5IF RAB7A RAB8A RAB8B RABAC1 RABGAP1L RABGEF1 RAC1 RAC2 RACK1 RAD23A RAF1 RALY RAN RAP1A RAP1B RAP1GAP2 RAPGEF1 RAPGEF2 RARA RASGEF1B RASGRP2 RASSF2 RASSF3 RASSF4 RASSF5 RB1 RB1CC1 RBBP6 RBFOX2 RBIS RBM17 RBM25 RBM3 RBM33 RBM39 RBM47 RBM6 RBM8A RBMS1 RBP7 RBPJ RBX1 RC3H1 RCOR1 RCSD1 REEP5 REL RELB RELT RETN REX1BD RGS10 RGS19 RGS2 RHOA RHOB RHOG RICTOR RILPL2 RIN3 RIOK3 RIPK1 RIPK2 RIPOR2 RNASEK RNASET2 RNF114 RNF13 RNF130 RNF144B RNF149 RNF166 RNF181 RNF19B RNF213 RNF24 RNF7 RNH1 RNPEP RNPS1 ROCK1 ROMO1 RPL10 RPL10A RPL11 RPL12 RPL13 RPL13A RPL14 RPL15 RPL17 RPL18 RPL18A RPL19 RPL21 RPL22 RPL22L1 RPL23 RPL23A RPL24 RPL26 RPL27 RPL27A RPL28 RPL29 RPL3 RPL30 RPL31 RPL32 RPL34 RPL35 RPL35A RPL36 RPL36A RPL36AL RPL37 RPL37A RPL38 RPL39 RPL4 RPL41 RPL5 RPL6 RPL7 RPL7A RPL8 RPL9 RPLP0 RPLP1 RPLP2 RPN1 RPS10 RPS11 RPS12 RPS13 RPS14 RPS15 RPS15A RPS16 RPS17 RPS18 RPS19 RPS19BP1 RPS2 RPS20 RPS21 RPS23 RPS24 RPS25 RPS26 RPS27 RPS27A RPS27L RPS28 RPS29 RPS3 RPS3A RPS4X RPS5 RPS6 RPS7 RPS8 RPS9 RPSA RRBP1 RRP12 RSF1 RSL1D1 RSL24D1 RSRC2 RSRP1 RSU1 RTF1 RTN3 RTN4 RTRAF RUNX1 RWDD1 RXRA S100A10 S100A11 S100A12 S100A4 S100A6 S100A8 S100A9 SAMHD1 SAMSN1 SAP18 SAP30BP SARAF SASH3 SAT1 SAT2 SBF2 SCAF11 SCAND1 SCLT1 SCNM1 SCO2 SCPEP1 SDCBP SEC11A SEC14L1 SEC61B SEC61G SEC62 SECTM1 SELENOH SELENOW SELL SELPLG SEM1 SEMA4D SENP6 SEPTIN2 SEPTIN7 SEPTIN9 SERBP1 SERF2 SERP1 SERPINA1 SERPINB1 SERPINB6 SERTAD1 SESTD1 SET SETX SF1 SF3B1 SF3B2 SF3B5 SF3B6 SFMBT2 SFPQ SGK1 SH2B3 SH3BGRL SH3BGRL3 SH3BP1 SH3BP2 SH3GLB1 SH3KBP1 SHISA5 SHKBP1 SHOC2 SIK3 SIPA1L1 SIVA1 SKAP2 SKIL SKP1 SLA SLC11A1 SLC25A3 SLC25A37 SLC25A5 SLC25A6 SLC2A3 SLC31A2 SLC38A2 SLC3A2 SLC43A2 SLC49A4 SLC7A7 SLC8A1 SLCO3A1 SLTM SMAD3 SMAP2 SMCHD1 SMDT1 SMG1 SMIM26 SMIM3 SND1 SNF8 SNRPB SNRPC SNRPD2 SNRPG SNU13 SNX10 SNX17 SNX2 SNX29 SNX3 SNX6 SOD1 SOD2 SON SORL1 SP100 SP110 SP3 SPAG9 SPCS1 SPCS3 SPG21 SPI1 SPIDR SPPL2A SPTLC2 SQOR SQSTM1 SRA1 SRGN SRP14 SRPK2 SRRM1 SRRM2 SRSF10 SRSF11 SRSF2 SRSF3 SRSF4 SRSF5 SRSF7 SRSF9 SSH2 SSR2 SSR3 SSR4 SSU72 ST13 ST3GAL1 STAG1 STAG2 STAT1 STAT3 STIM1 STK10 STK17B STK24 STK4 STMP1 STUB1 STX10 STX11 STX5 STXBP2 SUB1 SULT1A1 SUMO2 SUMO3 SUPT4H1 SUPT5H SUPT6H SUSD6 SYF2 SYK SYNGR2 TACC1 TAF10 TAF1D TAGAP TAGLN2 TALDO1 TANK TAOK3 TAPBP TAX1BP1 TBC1D22A TBC1D5 TBCA TBCB TBL1X TBL1XR1 TBXAS1 TCEA1 TCF12 TCF25 TCF7L2 TCIRG1 TENT2 TENT5A TERF2IP TESC TET2 TET3 TEX14 TGFB1 TGFBI TGFBR2 TGOLN2 THBS1 THEMIS2 THRAP3 TIMP1 TIMP2 TIPARP TKT TLE3 TLE4 TLE5 TLN1 TLR2 TM9SF2 TMA7 TMBIM4 TMBIM6 TMEM107 TMEM123 TMEM160 TMEM165 TMEM167A TMEM176A TMEM176B TMEM179B TMEM205 TMEM219 TMEM256 TMEM258 TMEM50A TMEM59 TMOD3 TMSB10 TMSB4X TNF TNFAIP2 TNFAIP3 TNFAIP6 TNFRSF14 TNFRSF1B TNFSF13 TNFSF13B TNIP1 TNRC6B TOM1 TOMM20 TOMM22 TOMM6 TOMM7 TOP1 TPI1 TPM3 TPM4 TPP1 TPT1 TRA2A TRA2B TRABD TRAF3 TRAF3IP3 TRAPPC1 TRAPPC5 TREM1 TRIM22 TRIP12 TRIR TRMT1 TRMT112 TRPS1 TSC22D3 TSPAN14 TSPO TTC7A TUBA1A TUBA1B TUBA1C TUBA4A TUBB TUBB4B TUBGCP2 TUFM TUT7 TWF2 TXN TXNDC17 TXNIP TXNL4A TYMP TYROBP U2SURP UBA52 UBAC2 UBALD2 UBAP1 UBB UBC UBE2B UBE2D1 UBE2D2 UBE2D3 UBE2E1 UBE2E2 UBE2I UBE2J1 UBE2L3 UBE2L6 UBE2R2 UBE2V1 UBE3A UBL5 UBR2 UBR4 UBR5 UBXN1 UBXN11 UBXN4 UCP2 UFC1 UNC93B1 UPP1 UQCR10 UQCR11 UQCRB UQCRC1 UQCRFS1 UQCRH UQCRQ USP15 USP3 USP34 USP4 USP8 UTRN UVRAG UXT VAMP2 VAMP5 VAMP8 VAPA VASP VCAN VCL VCP VDAC2 VIM VMP1 VPS13B VPS13C VPS28 VSIR WAC WARS1 WAS WASF2 WDFY2 WDFY3 WDR1 WDR74 WDR83OS WIPF1 WNK1 WSB1 WTAP WWP2 XBP1 XRCC5 XRCC6 XRN2 YBX1 YBX3 YME1L1 YPEL3 YPEL5 YTHDC1 YWHAB YWHAE YWHAH YWHAQ YWHAZ YY1 ZBTB16 ZBTB7A ZC3H15 ZC3HAV1 ZDHHC20 ZDHHC7 ZEB2 ZFAND3 ZFAND5 ZFAND6 ZFC3H1 ZFP36 ZFP36L1 ZFP36L2 ZMIZ1 ZNF106 ZNF207 ZNF292 ZNF385A ZNF644 ZNF706 ZNHIT1 ZSWIM6 ZYX
